Paper: PMC13637178
Source: Rummagene, which extracts columns of genes from supplementary tables. Genes are given as human symbols even where the study used another organism, and not in the table's order.

Column: 13073_2026_1771_MOESM2_ESM.xlsx-uncertain_diagnoses_SNV_indels-Gene
Genes (165): ATP6V0A1, SMARCA2, DSCAM, CHD4, FOXG1, KCNQ2, SCN2A, ARID2, TCF20, MED13, DEAF1, TSHR, RLIM, KANSL1, DHX30, TRIO, GDI1, KDM5B, CTU2, DNM1, MAPK8IP3, HUWE1, SLC6A8, KMT2A, AEBP1, UFSP2, GABBR2, HNRNPU, SHH, GNAS, SETD1A, DDX3X, CHD7, DDX11, PUF60, SZT2, ATRX, NSF, BRPF1, KIRREL3, ATP1A3, INTS11, DPH1, SUFU, BCORL1, GLYCTK, SUCLA2, SOX2, FLNA, CHD5, TBL1XR1, SPTAN1, ZMYM2, FTSJ1, SLC16A2, NKX6-2, NIPBL, PTEN, UBE3A, EZH2, ERCC6, SCN8A, JARID2, KMT5B, MARK2, ZEB2, GATAD2B, PIGG, PHIP, TTC19, NAA15, MEF2C, PIK3R2, FOXP1, MECP2, TUBB2A, RAI1, CTSK, ANK3, TNRC6B, FRMPD4, VPS35L, ARFGEF1, CHD3, ZNF462, NTRK2, ALDH18A1, CLCN4, LZTR1, VPS13B, CLTC, EHMT1, TAF1C, BBS12, PDE4D, NLGN3, H3-3A, FAR1, WAC, KDM1A, CASK, CTNND2, FGD1, ASXL3, OTOGL, RAC3, MAP4K4, DLL1, MCM3AP, KDM6A, CASR, MED12, HNRNPR, SLC38A3, MSL3, TAOK1, TAF1, ASPA, DYRK1A, MACF1, ITPR1, MAPRE2, GRIA3, SHANK3, SYT1, GTF2E2, CSNK2A1, NAA10, NSD2, SPTBN1, MED13L, POU3F3, UBE4A, IRF2BPL, ZFHX3, AP1G1, HDAC8, KMT2D, TRIP12, CACNA1C, AUTS2, SLC1A4, PPM1D, MN1, ATP1A2, LEO1, GRIN1, LGI1, NOVA2, ANKRD11, CAMK2G, H1-4, CACNA1A, GRIN2B, BAP1, CHD8, SPAST, CDK13, DDHD2, POGZ, CEP104, MKKS, STXBP1, PSMC5, IQSEC2
